Source: Rummagene, which extracts columns of genes from supplementary tables. Genes are given as human symbols even where the study used another organism, and not in the table's order.

Genes (22): NOTCH3, NF2, PTCH1, RNF43, TP53, CREBBP, POLE, CDK12, RAD50, ATM, PALB2, NF1, NOTCH2, AKT1, ATR, BRCA1, BRCA2, ARID1A, ATRX, MET, TSC2, NOTCH1
Column: oncoscience-09-570.nxml--Gene
Caption: the point resulting in a statistically insignificant result. All subgroup results are shown in **Table 4**  Progression-free survival results stratified by recurrent status for ATM, CREBBP, POLE, and NF2 mutant tumorsHR (95% CI)Primary tumors (n = 120)ATMCREBBPPOLENF2Recurrent tumors (n = 54)

Paper: PMC9733702
